Paper: PMC3102668 (part 2 of 7)
Source: Rummagene, which extracts columns of genes from supplementary tables. Genes are given as human symbols even where the study used another organism, and not in the table's order.

Column: pone.0019774.s020.xls-LR6_vs_LR5-down_regulation-human_Gene
Caption: insight into the biological functions of the DE genes identified, GO analyses were preformed (**Table S8**)  GO pathways of DE genes. (XLS)  Click here for additional data file
Genes (112): ARPC1B, HOXA10, SAP30, IFNGR1, DUSP6, TGFBI, PHKA2, TRAK1, MLLT3, WLS, SEC62, PDLIM7, KDELR3, SUMO2, PAPSS1, DPYSL3, NIPBL, PITPNA, NIBAN1, ARL6IP5, ZNF346, DHX15, RACGAP1, ZNF672, EXOSC7, MED30, PRKAG2, SLC31A2, CDO1, DERL2, QPCT, SLC35A1, MAN1B1, FSCN1, HNRNPDL, HDLBP, LIG1, PTN, TGFB2, MARCKSL1, CBX8, SOX18, NUP85, TCFL5, TCEAL8, PPFIBP2, POLD2, CMTM3, TBCB, CMTM7, NCAPG2, MAGEH1, UBXN4, FEZ2, SERP1, PLOD1, SLC49A3, TYMS, INPPL1, KIN, DAG1, DAP, LUC7L3, ARFIP1, CXCL12, HNRNPUL1, MRGBP, HSPB2, COG8, VAT1, MYOM1, DDAH2, LAMB1, NAB1, SOAT1, SLBP, SRSF2, LXN, BMPR1B, PICALM, NME6, TCF4, CENPF, TNFAIP8, CXCL14, BCOR, SLC6A12, COL6A1, ITSN1, RSRC1, RHOB, ZNF239, MEN1, DBN1, PITPNB, UBA3, NFKBIB, PDCD2, TERF2IP, GNB2, LSM6, CBX3, FANCG, PLD3, MAPK3, CYTH2, DDB2, CCNI, IL34, PAOX, GAS2, SLC2A4RG

Column: pone.0019774.s020.xls-LR7_vs_LR6-up_regulation-human_Gene
Caption: insight into the biological functions of the DE genes identified, GO analyses were preformed (**Table S8**)  GO pathways of DE genes. (XLS)  Click here for additional data file
Genes (30): RNF130, VDAC1, ING2, LGALS3BP, PDLIM7, FDFT1, CXCL13, KDELR1, SLC37A4, MAP1LC3A, HACD1, FOXK2, HNRNPDL, PAIP1, GET3, PIGC, SYPL1, PABPC4, EPHX1, SGCD, CD74, GPD1L, LDHA, CCNI, TAP1, SSU72, MLF1, UBL7, SLC2A4RG, PINK1

Column: pone.0019774.s020.xls-LR7_vs_LR6-down_regulation-human_Gene
Caption: insight into the biological functions of the DE genes identified, GO analyses were preformed (**Table S8**)  GO pathways of DE genes. (XLS)  Click here for additional data file
Genes (78): RNF8, PSMG2, SNRPG, PDK1, NDUFS1, SETD2, GTF2I, HSPB3, MTARC2, RUFY1, HSPB7, ALAS1, TGIF1, FH, CLEC7A, MTHFD2, RAB1A, NOP14, ZNF154, NNT, SNX3, HMGCS1, HSD17B12, ARL6IP5, CBX5, RIGI, ELP4, SRSF2, NDUFC2, NDUFS4, PNPO, UQCRFS1, IFT25, PPP1R3B, MRPS7, NDUFA5, PAPSS1, UTP11, FLNC, NDUFA10, PDK2, HSPB1, ECI1, HSPB2, RUVBL2, TIMM13, TNFRSF12A, CBX3, SH3KBP1, PA2G4, UFM1, PPIL4, ASNS, TAMM41, FEZ2, ACOT1, ETFB, PEPD, TIMM44, HSPA4, CD320, NMT1, RSL24D1, FBL, AFF3, HSF2, GALT, SERP1, TMED2, ADAMTS20, NDUFAB1, TRAK1, HADHB, MORF4L2, SIK2, TIMM17A, PRMT5, ALYREF

Column: pone.0019774.s020.xls-LR8_vs_LR7-up_regulation-human_Gene
Caption: insight into the biological functions of the DE genes identified, GO analyses were preformed (**Table S8**)  GO pathways of DE genes. (XLS)  Click here for additional data file
Genes (22): ARPC1B, FLNC, CAPZA2, LXN, PDLIM7, SLC37A4, ASNS, RNF130, SAP30, HSPB1, THY1, SRSF2, STRAP, MORF4L2, TNFRSF12A, HSD17B12, HSPA1A, ARL6IP5, UBE2G1, STRADB, MYOM1, LDHA

Column: pone.0019774.s020.xls-LR8_vs_LR7-down_regulation-pig_Gene_symbol
Caption: insight into the biological functions of the DE genes identified, GO analyses were preformed (**Table S8**)  GO pathways of DE genes. (XLS)  Click here for additional data file
Genes (8): MAPK12, EIF4G2, COL6A1, ETFB, EPHX1, PNPLA2, SDHA, MLYCD

Column: pone.0019774.s020.xls-LR8_vs_LR7-down_regulation-human_Gene
Caption: insight into the biological functions of the DE genes identified, GO analyses were preformed (**Table S8**)  GO pathways of DE genes. (XLS)  Click here for additional data file
Genes (53): UQCRFS1, ACOT1, KLHDC3, OGDH, SYPL1, CDC42EP1, PSMA2, NDRG2, PARN, TLE5, ECI1, NDUFS8, PAF1, PINK1, SDHA, NDUFV1, AIFM1, COL6A1, NDUFA5, MLYCD, NDUFS1, TAF12, ETFB, SFT2D1, LONP2, UBL7, MLF1, DHX15, PER1, HNRNPDL, CD36, SSU72, EPHX1, KDELR1, CCNI, PICALM, P3H4, HADHB, TGFBI, PHB2, RNASEK, DAG1, PNPLA2, EIF4H, UNC50, EIF4G2, NAPA, GPS2, MAP1LC3A, FOXK2, ING2, TMED2, EXOC3

Column: pone.0019774.s020.xls-LR9_vs_LR8-up_regulation-human_Gene; pone.0019774.s020.xls-LT9_vs_LT8-up_regulation-Unnamed_7
Caption: insight into the biological functions of the DE genes identified, GO analyses were preformed (**Table S8**)  GO pathways of DE genes. (XLS)  Click here for additional data file
Genes (60): MED24, NDUFAB1, HSPB2, PREB, FLNC, CAPZA2, WWP2, TAP1, IRF2BP1, GPR157, TGIF1, LSM6, ANAPC13, HNRNPUL1, MLLT3, PDHB, HSPB7, GYG1, FH, PABPC4, SLC37A4, COL6A1, ZNF219, PDCD5, DECR2, PLXNB1, PDE6D, MYOM1, PNPO, NAA38, MAFG, RNF130, DDB2, NDUFB7, ZNF134, VKORC1, HLA-DQA1, TXN2, DNAJB6, SON, MAZ, ARPC1B, ARIH2, ZNF639, TGFBI, GTF2A2, UBA3, PDLIM7, UBE2G1, CD74, HSPA1A, VDAC1, ARF6, MED28, PIGC, MAPK3, KPTN, ARFIP1, UQCRFS1, PSMD8

Column: pone.0019774.s020.xls-LR9_vs_LR8-down_regulation-pig_Gene_symbol; pone.0019774.s020.xls-LT9_vs_LT8-down_regulation-pig_Gene_symbol
Caption: insight into the biological functions of the DE genes identified, GO analyses were preformed (**Table S8**)  GO pathways of DE genes. (XLS)  Click here for additional data file
Genes (7): MAPK12, SEC62, SIRT1, SRSF2, EIF4G2, SERPING1, CXCL12

Column: pone.0019774.s020.xls-LR9_vs_LR8-down_regulation-human_Gene; pone.0019774.s020.xls-LT9_vs_LT8-down_regulation-human_Gene
Caption: insight into the biological functions of the DE genes identified, GO analyses were preformed (**Table S8**)  GO pathways of DE genes. (XLS)  Click here for additional data file
Genes (69): STRAP, TBCB, FOXK2, TMED2, SNX3, LUC7L3, ISCU, PACSIN3, CXCL12, RUFY1, SEC62, RSRC1, HACD1, TGIF1, CCNI, PA2G4, CMPK1, SGCD, UBE2E2, KLHDC3, SERPING1, MLX, SRSF2, PSMA2, AKIRIN2, PRPF8, CNOT11, PDCD2, BIN1, ACAD8, TERF2IP, ERGIC1, STRADB, UBXN4, NDUFS1, SH3KBP1, CDIP1, HSPB1, GET3, DAG1, STX12, GPD1L, MTHFD2, ASNS, PPP1R3B, GNB2, PSMD11, AIFM1, NAP1L1, METAP1D, TCEAL8, CUL4A, NIPBL, NUDC, CHST10, EIF4G2, GTF2I, GPD1, LDHA, RNPS1, NNT, PICALM, HNRNPDL, NDUFV1, HSPA4, AURKAIP1, BLZF1, NDUFA5, HSF1

Column: pone.0019774.s020.xls-LR10_vs_LR9-up_regulation-human_Gene
Caption: insight into the biological functions of the DE genes identified, GO analyses were preformed (**Table S8**)  GO pathways of DE genes. (XLS)  Click here for additional data file
Genes (50): WIPI1, NIPBL, MAPRE3, ADI1, PSMD11, AIFM1, MRPS7, UBE3A, STAT5B, CCNI, PINK1, PICALM, ADIPOR2, MAP1LC3A, USF2, ECI1, DAP, NSD1, PCGF3, SPIN1, RNASEK, DAG1, IFRD1, LGALS3BP, ETFB, TERF2IP, PSMA2, HSPB3, DNAJB6, NDUFS1, NDRG2, CMTM3, CDC42EP2, NDUFB7, MCTS1, MPHOSPH8, DHX15, CD74, LDHA, ARPC1B, KAT7, EPHX1, CSNK1G2, NDUFS8, CCT4, NOP14, DDA1, UBE2Z, HSPA4, KLHDC3

Column: pone.0019774.s020.xls-LR10_vs_LR9-down_regulation-human_Gene
Caption: insight into the biological functions of the DE genes identified, GO analyses were preformed (**Table S8**)  GO pathways of DE genes. (XLS)  Click here for additional data file
Genes (30): PREB, UQCRFS1, PAIP1, FLNC, HDLBP, FH, NDUFAB1, PABPC4, VKORC1, SLC37A4, GRSF1, PDCD5, MED28, CAPZA2, PNPO, NFKBIB, HSPA1A, AKT1S1, NDUFS4, STRADB, ARL6IP5, MAPK3, ACOT1, DNAJB5, ASNS, MYOM1, PDHB, PIGC, ARIH2, PDLIM7

Column: pone.0019774.s020.xls-LT2_vs_LT1-up_regulation-pig_Gene_symbol
Caption: insight into the biological functions of the DE genes identified, GO analyses were preformed (**Table S8**)  GO pathways of DE genes. (XLS)  Click here for additional data file
Genes (6): MYH6, ANGPTL6, ARPC1B, ADAMTS20, KDR, COL1A2

Column: pone.0019774.s020.xls-LT2_vs_LT1-up_regulation-human_Gene
Caption: insight into the biological functions of the DE genes identified, GO analyses were preformed (**Table S8**)  GO pathways of DE genes. (XLS)  Click here for additional data file
Genes (31): GPC3, KDR, ARPC1B, ARL6IP5, FERMT2, TRIP12, PACSIN3, SLC31A2, MYOM1, HACD1, SYPL1, MYH3, TMED2, CDO1, ASNS, CASP4, GPD1L, EIF2A, USP9X, HSPB2, ADAMTS20, GOPC, MLX, HSPB3, UQCRFS1, RRAGC, CASP8, ANGPTL6, STRAP, NUP85, FLNC

Column: pone.0019774.s020.xls-LT2_vs_LT1-down_regulation-pig_Gene_symbol
Caption: insight into the biological functions of the DE genes identified, GO analyses were preformed (**Table S8**)  GO pathways of DE genes. (XLS)  Click here for additional data file
Genes (7): SEC62, ABCB1, LIPA, PLTP, ID4, CXCL12, CDH11

Column: pone.0019774.s020.xls-LT2_vs_LT1-down_regulation-human_Gene
Caption: insight into the biological functions of the DE genes identified, GO analyses were preformed (**Table S8**)  GO pathways of DE genes. (XLS)  Click here for additional data file
Genes (71): JAK3, SLC37A4, FEZ1, TSPAN7, PRKCZ, ALAS1, FADS1, LXN, PACSIN2, TLE5, DDAH2, NECAP2, HSF2, PAFAH1B3, PPIL1, VAT1, AP1S1, RTN3, NUDT21, RGS4, TBCB, OLFM1, SUMO2, PLTP, GNB2, WLS, MSMO1, GAS2, MAZ, RAB1A, STX12, PAIP1, LUC7L3, UBL7, MAP1LC3A, ALDH1A1, PPIB, CCNI, MAPK3, RSL24D1, S100B, MPZL2, GTF2A2, RRAGB, UBE2S, FBXL2, PTPRF, PTN, GET3, FDFT1, DPYSL3, PSMD8, MARCKSL1, PPM1M, CSNK1E, ELAVL4, ABCB1, CNMD, BCL11A, GAP43, PDHB, INPPL1, RARRES1, ACTN1, DHRS11, HMGCS1, UBXN4, LIPA, CXCL12, SEC62, WWP2

Column: pone.0019774.s020.xls-LT3_vs_LT2-up_regulation-human_Gene
Caption: insight into the biological functions of the DE genes identified, GO analyses were preformed (**Table S8**)  GO pathways of DE genes. (XLS)  Click here for additional data file
Genes (33): CD36, LRP6, AKIRIN2, NDUFA5, AKR1B1, LDHA, DHX15, TERF2IP, CCNI, FLNC, SBDS, HACD1, GPD1, TSPAN7, PSMA2, MLF1, UFM1, PDLIM7, SLC31A2, ARF5, KLHDC3, HNRNPDL, UBXN4, CMTM3, BIN1, PPIB, EIF4G2, GOLGB1, VDAC1, GCK, FEZ2, CREBZF, RAB6A

Column: pone.0019774.s020.xls-LT3_vs_LT2-down_regulation-pig_Gene_symbol
Caption: insight into the biological functions of the DE genes identified, GO analyses were preformed (**Table S8**)  GO pathways of DE genes. (XLS)  Click here for additional data file
Genes (5): SRSF2, COL1A2, ANGPTL6, FSCN1, FBN2

Column: pone.0019774.s020.xls-LT3_vs_LT2-down_regulation-human_Gene
Caption: insight into the biological functions of the DE genes identified, GO analyses were preformed (**Table S8**)  GO pathways of DE genes. (XLS)  Click here for additional data file
Genes (37): PLOD1, VAT1, P3H4, GAS2, RNPS1, SERP1, THY1, ANGPTL6, FBN2, UBE2E2, EIF4H, PRMT5, ACTN1, GTF2I, ALYREF, TGIF1, TYMS, PDCD5, SLC25A1, FSCN1, DPYSL3, CDO1, SNX24, TLE5, HDLBP, HSPB3, TCEAL8, DISP1, EED, UQCRFS1, SRSF2, PER1, PTTG1, TMED2, PAPSS1, TCFL5, PPIC

Column: pone.0019774.s020.xls-LT4_vs_LT3-up_regulation-human_Gene
Caption: insight into the biological functions of the DE genes identified, GO analyses were preformed (**Table S8**)  GO pathways of DE genes. (XLS)  Click here for additional data file
Genes (5): TMED2, TCEAL8, THY1, HSPB1, HOXA10

Column: pone.0019774.s020.xls-LT4_vs_LT3-down_regulation-human_Gene
Caption: insight into the biological functions of the DE genes identified, GO analyses were preformed (**Table S8**)  GO pathways of DE genes. (XLS)  Click here for additional data file
Genes (17): SFT2D1, DHX15, TGFB2, HNRNPDL, PSMA2, AKR1B1, GOLGB1, EIF4G2, HSPB3, UBE2S, GMNN, HSPA4, FLNC, STRAP, RAB6A, EIF2A, CD36

Column: pone.0019774.s020.xls-LT5_vs_LT4-up_regulation-human_Gene
Caption: insight into the biological functions of the DE genes identified, GO analyses were preformed (**Table S8**)  GO pathways of DE genes. (XLS)  Click here for additional data file
Genes (9): UQCRFS1, PER1, NDUFS8, KLHDC3, GPD1, FEZ2, NAPA, PPP1R3B, HSPB7

Column: pone.0019774.s020.xls-LT5_vs_LT4-down_regulation-human_Gene
Caption: insight into the biological functions of the DE genes identified, GO analyses were preformed (**Table S8**)  GO pathways of DE genes. (XLS)  Click here for additional data file
Genes (14): STRAP, LDHA, CDO1, THY1, PTN, DPYSL3, TMED2, ASNS, ARL6IP5, CHST10, EIF4G2, MORF4L2, TGFBI, GAS2

Column: pone.0019774.s020.xls-LT6_vs_LT5-up_regulation-pig_Gene_symbol
Caption: insight into the biological functions of the DE genes identified, GO analyses were preformed (**Table S8**)  GO pathways of DE genes. (XLS)  Click here for additional data file
Genes (6): MAPK12, PNPLA2, ETFB, MLYCD, SRSF2, TPRKB

Column: pone.0019774.s020.xls-LT6_vs_LT5-up_regulation-human_Gene
Caption: insight into the biological functions of the DE genes identified, GO analyses were preformed (**Table S8**)  GO pathways of DE genes. (XLS)  Click here for additional data file
Genes (89): SEC13, UBE2J2, LSM6, ALAS1, ASNS, NDUFC2, PDLIM7, MAP1LC3A, PDCD5, SLC25A12, TXN2, HDLBP, PDHB, NDUFS1, TADA2A, SRSF2, PSMD8, DHRS11, NDUFV1, HSPB3, LONP2, GET3, NDUFAB1, NMT1, PA2G4, TAF12, OGDH, HADHB, MAP1LC3B, UTP11, UROD, PNPLA2, FBL, PSMG1, MORF4L2, CWC15, NDUFA5, GPS2, TIMM44, ETFB, PSMA2, BAG1, NDUFA10, PPM1M, TIMM17A, HSF2, PSMG2, ACOT1, ARL6IP5, PSMD11, DAG1, NDUFS4, HSPB7, DNAJB6, ATP6V0D2, UBA3, UQCRFS1, FH, PREB, PRMT5, GTF2A2, UBXN4, HSPA1A, EIF4G1, RAB1A, HSPB1, VARS1, TNFRSF12A, PHB2, VDAC1, MLYCD, NDUFS8, ECSIT, TPRKB, HSPA4, EIF4H, PER1, NDUFB7, FLNC, DNAJB5, GRSF1, MRPL32, PDK2, EXOSC5, MTARC2, MTHFD2, TIMM13, PABPC4, NFKBIB

Column: pone.0019774.s020.xls-LT6_vs_LT5-down_regulation-pig_Gene_symbol
Caption: insight into the biological functions of the DE genes identified, GO analyses were preformed (**Table S8**)  GO pathways of DE genes. (XLS)  Click here for additional data file
Genes (20): CLTC, SOX18, COL1A2, ANGPTL6, LAMB1, FSCN1, SEC62, CCNB1, KDR, MYH6, ATP2B4, ADAMTS20, SLC4A2, MAPK9, PLOD2, FBN2, CCL4, CXCL12, SIRT1, KLF6

Column: pone.0019774.s020.xls-LT6_vs_LT5-down_regulation-human_Gene
Caption: insight into the biological functions of the DE genes identified, GO analyses were preformed (**Table S8**)  GO pathways of DE genes. (XLS)  Click here for additional data file
Genes (135): SOX18, HLA-DQA1, SPIN1, PLD3, FEZ2, ZW10, SERP1, FAT1, STX12, SOAT1, MYH3, IFT57, SNX17, GNAI3, WDR48, LRP6, NONO, ARF5, PTPRF, ADAMTS20, HNRNPDL, CCNI, AKIRIN2, TSPAN7, TRIP12, MAPK1, PPIB, FERMT2, HMGCS1, ELMO1, ANGPTL6, ORC1, TYMS, SEC62, ZNF672, ERGIC1, DAP, CXCL12, SLC4A2, GGNBP2, GNB2, CNOT11, FZD5, MAGEH1, ZNF346, LUC7L3, NAB1, RACGAP1, CREBZF, PICALM, ORC5, GOLGB1, PPIC, SLC31A2, FANCG, CRIM1, TLE5, NSD1, PRKD2, CTNNA1, CMTM3, ABI1, KLF6, GAS2, SLC6A12, DPYSL3, THY1, GPD1, VAT1, RGS4, GTF2I, DDAH2, RRAGC, SYPL1, NIPBL, LXN, PRKAG2, GOPC, PLOD2, ITSN1, CDC42EP2, LAMB1, ATP2B4, MED24, DISP1, IVNS1ABP, SLC35A1, QPCT, EGLN2, DHX15, TAX1BP1, MTHFR, RNF114, KAT7, PRPF4, UBE3A, TRAK1, TGFBI, SNX3, ACTN1, FBN2, ANO10, WLS, PAPSS1, MARCKSL1, MORC3, NIBAN1, CHST10, CENPF, SON, CYTH2, LDHA, GPC3, VPS35, TCFL5, PACSIN3, MAPK9, ING4, DUSP6, PAFAH1B3, SLBP, CXCL14, CLTC, CUL4A, P3H1, GMNN, SF3B2, FSCN1, FKBP8, P3H4, SLC49A3, MAZ, RBM5, FYN, KDR

Column: pone.0019774.s020.xls-LT7_vs_LT6-up_regulation-human_Gene
Caption: insight into the biological functions of the DE genes identified, GO analyses were preformed (**Table S8**)  GO pathways of DE genes. (XLS)  Click here for additional data file
Genes (35): HACD1, NDRG2, UBD, GPD1, SGCD, ADI1, CCNI, ARPC1B, PDLIM7, AIFM1, ADIPOR2, TYMS, LDHA, FDFT1, RILP, CMTM3, HLA-DQA1, RNASEK, GYG1, LGALS3BP, LY6E, NDUFS1, VDAC1, CD74, USF2, NSD1, NDUFA5, STRADB, EPHX1, NDUFB7, MYOM1, AKR1B1, MLF1, ECI1, PINK1

Column: pone.0019774.s020.xls-LT7_vs_LT6-down_regulation-human_Gene
Caption: insight into the biological functions of the DE genes identified, GO analyses were preformed (**Table S8**)  GO pathways of DE genes. (XLS)  Click here for additional data file
Genes (134): NUDC, FLNC, OTUB1, YIF1A, ISCU, PEPD, STX12, SCAMP2, ASNS, CBX5, PRKAG2, UBE2F, TIMM50, VAT1, SERP1, NDUFAB1, GRSF1, MTHFD2, ATP6V0D2, PA2G4, MRPL36, GPS2, PPM1M, CWC15, FBL, PSMD11, TNFRSF12A, NMT1, PSMG1, DAG1, HSPB1, PRMT5, DDX39A, MAPRE3, RNPS1, PHB2, SEC13, MAN1B1, COG8, NUP88, RBM22, GTF2F1, OGDH, EXOSC5, PSMD8, UBE2J2, PABPC4, EIF2A, RUVBL2, UBE2E2, MED30, TIMM44, PER1, NAPA, MCAT, SUMO2, TCEAL8, BECN1, PREB, CLPTM1L, TGIF1, RAB1A, PNPLA2, HSPB3, PDK2, BAG1, DNAJB5, ALG3, UROD, BCL3, HSF2, UTP11, GNL3L, TADA2A, EIF4G1, PRPF8, RRN3, MAFG, MED9, HSF1, UQCRFS1, MAP1LC3B, LSM6, SMAP1, HDLBP, ARL6IP5, CTNNA1, COL6A1, ACOT1, PSMG2, HSPA1A, PRPSAP1, SBDS, CRIP1, CCNC, DHRS11, TMED2, ALAS1, APH1A, MTARC2, RHOB, HABP4, ALYREF, GNB2, KCMF1, GTF2A2, TXN2, NFKBIB, PDCD5, SUPT6H, TIMM13, UBE2S, LONP2, CSNK1E, TIMM17A, MORF4L2, MLYCD, NDUFA10, HNRNPUL1, NECAP1, MLLT3, LETM1, IAH1, ZNF655, CWC27, SRSF2, MAPK3, TAMM41, HSPB7, HSPA4, HMOX2, EIF4H, HSPB2, VARS1

Column: pone.0019774.s020.xls-LT8_vs_LT7-up_regulation-human_Gene
Caption: insight into the biological functions of the DE genes identified, GO analyses were preformed (**Table S8**)  GO pathways of DE genes. (XLS)  Click here for additional data file
Genes (31): GPD1, CTNNA1, TRIP12, AFF3, TMED2, UBE2S, SLC37A4, MLX, HNRNPDL, PACSIN3, FSCN1, HSF1, KDR, EIF4G2, ALDH1A1, ASNS, SYPL1, CMPK1, AKIRIN2, THY1, LDHA, PIGC, CASP8, GPD1L, LRPPRC, CUL4A, UBE2E2, ING4, GNB2, CHST10, STRAP

Column: pone.0019774.s020.xls-LT8_vs_LT7-down_regulation-pig_Gene_symbol
Caption: insight into the biological functions of the DE genes identified, GO analyses were preformed (**Table S8**)  GO pathways of DE genes. (XLS)  Click here for additional data file
Genes (7): ARPC1B, SRSF2, ADIPOR2, EPHX1, MAPK12, ETFB, MLYCD

Column: pone.0019774.s020.xls-LT8_vs_LT7-down_regulation-human_Gene
Caption: insight into the biological functions of the DE genes identified, GO analyses were preformed (**Table S8**)  GO pathways of DE genes. (XLS)  Click here for additional data file
Genes (60): MTARC2, AKR1B1, SNF8, MRPL32, FH, TLE5, PDLIM7, ECI1, NDUFS4, TGFBI, EIF4H, VDAC1, PSMA2, ECSIT, ETFB, PTGR3, MYOM1, ADI1, ANAPC13, HLA-DQA1, NDUFS8, NDUFC2, PSMD8, NDUFS1, PECR, UQCRFS1, NDUFAB1, CD74, GADD45B, SRSF2, LSM6, NDUFA10, PHB2, TAP1, NDRG2, DNAJB6, RILP, NNT, SLC25A12, NDUFA5, NDUFB7, GTF2A2, PER1, HADHB, PABPC4, MLF1, HSPB7, MAP1LC3A, PDHB, TERF2IP, PINK1, UBA3, HSPB2, ARPC1B, LY6E, MLYCD, OGDH, ACOT1, ADIPOR2, EPHX1

Column: pone.0019774.s020.xls-LT10_vs_LT9-up_regulation-human_Gene
Caption: insight into the biological functions of the DE genes identified, GO analyses were preformed (**Table S8**)  GO pathways of DE genes. (XLS)  Click here for additional data file
Genes (32): GPD1L, CCNDBP1, TRIP12, ARL6IP5, MCTS1, AKR1B1, THY1, SRSF2, FLNC, NNT, GNB2, MORF4L2, YIF1A, HSPA4, ACAD8, TLE5, RAB1A, UBXN4, HSPA1A, BCL3, TNFRSF12A, SEC62, NFKBIB, UROD, STRAP, CHST10, HSPB1, NDUFS1, HSPB7, EXOSC5, HSPB3, ALAS1

Column: pone.0019774.s020.xls-LT10_vs_LT9-down_regulation-human_Gene
Caption: insight into the biological functions of the DE genes identified, GO analyses were preformed (**Table S8**)  GO pathways of DE genes. (XLS)  Click here for additional data file
Genes (11): MAP1LC3A, PDLIM7, SLC37A4, ASNS, STRADB, TPRKB, GPD1, PDCD5, SYPL1, LDHA, MYOM1

Column: pone.0019774.s020.xls-LR_vs_LT_prenatal-up-human_Gene
Caption: insight into the biological functions of the DE genes identified, GO analyses were preformed (**Table S8**)  GO pathways of DE genes. (XLS)  Click here for additional data file
Genes (123): NME3, ARV1, NDUFAB1, PAIP1, PSMD4, SLC2A4RG, UBE2J2, ATP6V1G1, LSM6, COG8, POFUT1, CDC123, NDUFV2, GADD45G, SLC25A12, RAMP2, ING3, GMPR2, SUGP1, FADS3, VPS72, PRDX5, HNRNPUL1, SHISA5, BLZF1, CDKN2C, HMGB2, COQ6, PPOX, EIF2B5, PEMT, MRPL32, POMP, RARRES1, SCAP, RANGAP1, DECR2, ECI2, PIGU, WDR83, RSRC1, RBCK1, CDO1, BCL2L15, NME6, NDUFA10, TXN2, DNAJB6, PREB, CD14, SUMO2, PHKA2, ZNF219, ATP5IF1, TBCB, CYTH2, HSD3B2, PTGR1, SAP30, PAPOLA, FARSB, MEN1, MTHFD2, PITPNB, PDLIM7, SNRNP35, UBE2L3, TGIF1, SQLE, OSBPL2, MTARC2, NAA38, PLXNB1, OGDH, COL6A1, TIMM22, TPRKB, OAZ3, IGFBP6, TRAK1, UBA3, TIMM50, MAN1B1, PABPC4, IRF2BP1, CELF2, PDHB, WRNIP1, TRUB2, SLC33A2, CMTM7, DBN1, CAPZB, GBF1, HDLBP, KPTN, ARRB1, UBN1, PROCR, PAOX, FANCG, GSN, GPRC5A, EIF4H, SON, MSMO1, MED30, PCYT2, RING1, SCD, SLC19A1, IAH1, TSPAN7, EXOSC5, ACAD8, XPNPEP1, FLNB, CDKN3, SCYL3, PLCD4, IFNGR1, NAPRT, PDCD2

Column: pone.0019774.s020.xls-LR_vs_LT_prenatal-down-pig_Gene_symbol
Caption: insight into the biological functions of the DE genes identified, GO analyses were preformed (**Table S8**)  GO pathways of DE genes. (XLS)  Click here for additional data file
Genes (76): LRRK2, IGFBP3, LYST, IDH3B, SLC7A1, PTPN11, PBK, PAFAH1B1, NR3C1, KDR, CLTC, ASB6, VCL, IL6ST, POPDC1, PLOD2, FSCN1, TFRC, CXCL12, MSRB1, OGT, MEF2A, KLF6, TRAF6, MED27, HSPH1, HSD11B1, DLK1, MAP3K7, CD47, NCOA2, ATF4, BMPR2, CALCRL, HADHA, SLC4A2, HPS1, USP7, HYAL2, ADAMTS20, ANGPTL2, APP, CHD3, IL13RA1, MYH6, CS, MAPK9, FRRS1, ID2, SMARCA5, KIF5B, FH, UNC45B, C1QA, HIF1A, SLC11A2, CD81, PRMT1, COL1A2, PYGL, SFXN1, TXNIP, SGMS1, PDE3A, SAR1B, SERPING1, TBK1, NPC1, APPL1, CACNA2D1, CERS6, RELA, ADAM10, ATP2B4, INSR, MAPK8

Column: pone.0019774.s020.xls-LR_vs_LT_prenatal-down-human_Gene
Caption: insight into the biological functions of the DE genes identified, GO analyses were preformed (**Table S8**)  GO pathways of DE genes. (XLS)  Click here for additional data file
Genes (245): CDC23, APPL1, FDFT1, TRAF6, GMNN, SLC4A2, NPC1, RBM5, ANGPTL2, NDN, RFK, VCL, ECHDC2, PGM2, SH3GL1, SON, NNT, MAP3K7, MAPK8, EFTUD2, PDCD7, SRRT, KHDRBS1, ACSF2, M6PR, AKIRIN2, IL6ST, FN1, CCNI, CFH, FRS2, SLC39A1, ASB6, YIPF5, TRIP12, MOCS2, MED27, FYN, CD47, TXNRD1, FIS1, PYGL, LIMA1, STK17B, USP16, CYFIP1, C1QA, MED24, ZW10, HIF1A, EIF3L, SAFB2, KLF6, MLX, PTPRF, MAPK6, PPHLN1, RAB3GAP2, TIMM9, TXNIP, BMPR2, PCF11, SEMA6D, DLK1, UBE3A, CWC22, PDE3A, CLCN5, IFT57, HYAL2, MAGOHB, OLFM1, MYH3, LRPPRC, RLIM, FERMT2, TEAD1, HADHA, CLIC2, SEC23B, RNF114, GCDH, ADAM10, WDR48, SND1, TBK1, GPAM, STX7, ARRB1, HPS1, MSRB1, ELP2, ZMYM4, CUL1, STX12, IDH3B, CACNA2D1, SLC37A4, SLC31A2, PSMD7, CCPG1, LYST, PACSIN3, B4GALT1, NAE1, SAMHD1, PPP6R3, RRAGC, MSRB2, PTPN11, ZDHHC3, HADH, PRMT1, HACL1, NR3C1, SNX3, MYLK, ATF4, APH1A, NFKB1, ARF4, NSF, TSPAN7, PAPOLA, FAT1, GGNBP2, ID2, CLTC, SF3B2, KAT7, CXCL12, PRPF4, SGK1, SLC11A2, LSG1, RELA, ZNF154, CDK5RAP1, SP140, NFX1, ZNF134, THY1, UNC45B, NONO, SLC7A1, PEX19, INSR, CD81, ZNF322, RARS1, IL13RA1, SPIN1, ZNF770, PDGFD, SF3B1, L2HGDH, CSNK1A1, PHF6, PIGC, ADAMTS20, ADAM9, TFRC, PSMD10, CHD3, FKBP8, LDB1, RNF10, KATNA1, PDS5B, SYNRG, USP9X, CDC40, GOPC, ING2, KDR, MORC3, RANBP2, VLDLR, CALCRL, ACVR2A, CERS6, DDX39A, GPC3, CD164, FSCN1, USP7, SFXN1, RO60, EGLN2, CS, LIN54, SBDS, ZRANB2, MAPK9, CDK6, ING4, FRRS1, TAX1BP1, USP39, ANO10, YY1, SENP5, SGMS1, SWAP70, UBA5, NCOA2, CLN8, CALCOCO1, LRRK2, HSD11B1, MAP1S, CYP2J2, HSPH1, EIF2A, OGT, CPSF3, TMED10, SERPING1, CTNNA1, THG1L, IPCEF1, RNPS1, MEF2A, EXT1, TYW1, ABI1, APP, ALDH1A3, SAR1B, CRIM1, FEZ1, NCAPH, GPD1L, CUL4A, FHL1, SMC4, TENT2, PAFAH1B1, MCTS1, SYPL1, SMARCA5, PITPNC1, PLOD2, ATP2B4, GNAI3

Column: pone.0019774.s020.xls-LR_vs_LT_postnatal-up-human_Gene
Caption: insight into the biological functions of the DE genes identified, GO analyses were preformed (**Table S8**)  GO pathways of DE genes. (XLS)  Click here for additional data file
Genes (6): MTF1, PARP4, CELF2, TRUB2, MTARC2, MYBPH

Column: pone.0019774.s020.xls-LR_vs_LT_postnatal-down-human_Gene
Caption: insight into the biological functions of the DE genes identified, GO analyses were preformed (**Table S8**)  GO pathways of DE genes. (XLS)  Click here for additional data file
Genes (21): ZNF322, PTK2, TFRC, PLRG1, PTGES3, STK16, SLC31A2, OGT, ARL6IP5, EXOSC7, PITPNB, CPSF3, MYCBP, DAG1, ELP4, TSPAN7, MSRB2, MAP3K20, AKR1B1, MCTS1, CALCOCO1

Column: pone.0019774.s020.xls-LR_vs_LT_ten_stages-up-human_Gene
Caption: insight into the biological functions of the DE genes identified, GO analyses were preformed (**Table S8**)  GO pathways of DE genes. (XLS)  Click here for additional data file
Genes (15): ECI2, TRUB2, FARSB, OSBPL2, TRAK1, CDC123, NFX1, RARRES1, TSPAN7, EIF2B5, POMP, CDKN2C, CELF2, PTGR1, TIMM22

Column: pone.0019774.s020.xls-LR_vs_LT_ten_stages-down-human_Gene
Caption: insight into the biological functions of the DE genes identified, GO analyses were preformed (**Table S8**)  GO pathways of DE genes. (XLS)  Click here for additional data file
Genes (38): PTGES3, GPD1L, TFRC, FIS1, SON, SNRPF, MAP3K20, IPCEF1, HACL1, LSG1, CMPK1, PPHLN1, ARRB1, SETD7, TXNRD1, STRAP, PSMD7, ECHDC2, HSD11B1, MRPS11, CACNA2D1, CALCOCO1, STX7, RNF10, CUL1, M6PR, AKR1B1, CCPG1, TRIP12, HSPH1, TSPAN7, ING4, MCTS1, CPSF3, VLDLR, P4HA1, ABI1, LIN54

Column: pone.0019774.s016.xls-Landrace-profile_32_dpn-Gene_symbol
Caption: were related to muscle development and divided into several categories (Figure S11, Table S3, **Table S4**)  The muscle developmental STC-GO of Landrace. (XLS)  Click here for additional data file
Genes (7): COL1A2, HYAL2, SLC38A4, SLC25A6, IL13RA1, EPAS1, ANGPTL4

Column: pone.0019774.s016.xls-Landrace-profile_39_dpn-Gene_symbol
Caption: were related to muscle development and divided into several categories (Figure S11, Table S3, **Table S4**)  The muscle developmental STC-GO of Landrace. (XLS)  Click here for additional data file
Genes (9): SERPING1, IKBKG, USP7, ADIPOR2, IRF7, HSP90AB1, FASN, QDPR, RAD52

Column: pone.0019774.s016.xls-Landrace-profile_64_10_stages-Gene_symbol
Caption: were related to muscle development and divided into several categories (Figure S11, Table S3, **Table S4**)  The muscle developmental STC-GO of Landrace. (XLS)  Click here for additional data file
Genes (13): TGFB1, CAT, COL5A3, USP7, IRF7, EPAS1, BAK1, IKBKG, OGT, QDPR, IL13RA1, PNPLA2, RAD52

Column: pone.0019774.s016.xls-Landrace-profile_79_10_stages-Gene_symbol
Caption: were related to muscle development and divided into several categories (Figure S11, Table S3, **Table S4**)  The muscle developmental STC-GO of Landrace. (XLS)  Click here for additional data file
Genes (17): ACADM, CXCL2, MAPK12, PDE4A, MYH7, ATP5IF1, VWF, PGK1, TOB1, CXCL10, KMO, PKM, PRKAA2, CRAT, CLDN7, ABRA, BTG2

Column: pone.0019774.s019.xls-Landrace-signal-flow-Gene1
Caption: probably related to muscle development, were identified by GO and pathway analysis (Table S6, **S7**)  Signal-flow analysis of muscle developmental genes. (XLS)  Click here for additional data file
Genes (190): FGF1, COL5A3, ACTN1, FLNB, PPP1CB, PTEN, IKBKG, TCF7L2, IKBKB, CHEK2, PIK3CG, EGF, TNC, VCL, PPP1CA, TAB1, LEF1, RUNX1T1, SREBF1, STAT3, ITGB3, SMAD6, TGFBR1, CRK, JAK2, PGF, FN1, NECTIN2, COL5A1, SH3GL3, EPAS1, PPP3CA, PLCB4, ACVR1, VEGFD, STAT1, MAP2K1, KIT, STAT2, FGF9, COL6A1, GRK7, JUP, DCN, HSPA6, SFN, BUB3, RASA2, MAP3K20, NFKB1, HSPA1A, SMAD9, VCAM1, INSR, PPP1R12A, FZD6, PRKCB, PPP3CC, TGFB3, GADD45A, HRAS, CPT1B, LAMB1, GSK3B, CDKN1B, ITGA6, CDH1, FOXO1, PIK3R5, IGFBP3, FGF6, MMP14, MET, ITGB5, MAGI3, TNXB, ITGA2B, ITGA9, BMPR1A, MAPK3, ACACB, CXCL12, CDK2, TJP1, RAP1A, GRK5, PPARG, CAMK2G, PRKCH, FLNC, SMAD3, ITGB1, TPM3, GRK3, THBS3, TGFB1, SFRP4, GADD45G, CCNA1, ITGAV, MAP2K6, NCOR2, CRKL, CD14, LIMK2, ARAF, ARNT, NECTIN1, PRKAA2, KDR, CLDN5, SFRP1, FGFR2, CDKN1A, IL21R, SRC, RELA, SRF, TRAF6, MSN, ADAM17, CTNNA1, TNFRSF1A, ITGA5, NCSTN, THBS1, FZD3, TP53, SLC9A1, GRK2, MAPK13, NRAS, VTN, CAMK2D, CXCL16, RPS6KA5, HDAC2, ANAPC7, BMPR1B, HIF1A, PPP1R3C, CX3CR1, GHR, TGFB2, CALM1, ATM, MAPK8, TLN2, CCND2, CCR5, NOTCH2, EP300, CDC20, JAK1, YWHAZ, PTPRR, ACTN2, COL11A1, PPARA, SH3GLB2, MYLK, JAG1, CREB1, MAP3K7, SMAD4, CDK4, MAPK1, SOX17, PPM1A, MAP3K4, FLT1, PRKAG3, RBL1, APH1A, NOTCH4, JUN, CXCR4, SMAD1, WWP1, ATF4, COL1A2, YWHAH, IGF1, PTK2, ANAPC5, ITGB6, WNT10B, TYK2, EPOR, MAPK12
